Paper: PMC12829268 (part 1 of 2)
Source: Rummagene, which extracts columns of genes from supplementary tables. Genes are given as human symbols even where the study used another organism, and not in the table's order.

Column: 12915_2025_2495_MOESM1_ESM.xlsx-Table_S8-Table_S8_655_rapidly_evolving_genes_REGs_in_the_deep-diving_cetaceans
Genes (654): A2ML1, ABCA12, ABCB11, ABCB5, ACOX1, ACOXL, ACP2, ACRBP, ACTN4, ACTRT2, ADGRL1, ADORA1, ADPRHL1, AGFG1, AHI1, AK1, AKAP3, ALOX15B, AMOT, ANGEL1, ANKEF1, ANKFN1, ANKRD34C, ANKRD42, ANKRD55, ANO2, ANTKMT, AP4M1, API5, APOH, AQP8, AREG, ARHGAP22, ARHGAP45, ARL13A, ARL4D, ARMC2, ARMC3, ARMC8, ARMC9, ARNT2, ARR3, ASIC1, ATAD2, ATP6V0D1, ATP6V1H, ATRN, BCAR3, BCCIP, BCKDK, BEST2, BFAR, BICD1, BNIP3, BPIFC, BRDT, BRWD1, BTG1, C1orf94, CACNA1G, CAPN6, CAPSL, CARNS1, CCDC13, CCDC146, CCDC158, CCDC171, CCDC191, CCDC42, CCDC81, CCIN, CCR4, CCT4, CD164L2, CDCP1, CDH4, CDH7, CDHR2, CDK18, CDKL2, CDX4, CEL, CELF2, CELSR3, CEP104, CEP152, CEP162, CEP164, CEP192, CEP63, CEP70, CES4A, CETN1, CFAP100, CFAP57, CFAP58, CFAP70, CFAP77, CFAP97D1, CFP, CGN, CHAC1, CHD7, CHMP2B, CHMP4C, CHODL, CHPF2, CHRND, CHRNG, CIT, CLASP2, CLDN1, CLDN4, CLIP1, CLMN, CLSTN1, CLVS1, CLXN, CMKLR2, CNGB1, CNKSR3, CNOT10, CNOT12, CNTN4, COG4, COL11A1, COL2A1, COL6A6, COL7A1, COP1, COPG1, CPLX3, CPT1A, CRACR2A, CREM, CRISPLD1, CRYBG2, CSN2, CSTPP1, CTXN3, CYP27A1, DACH1, DAGLB, DCDC1, DDHD1, DDI1, DDX4, DDX5, DDX50, DEPDC7, DHCR7, DHRS7C, DISP1, DISP3, DMRT1, DNAH1, DNAH17, DNAH2, DNAH3, DNAH7, DNAH8, DNAI1, DNAJB13, DNAJB8, DNAL4, DNHD1, DOP1B, DPH2, DRC1, DRC3, DRC7, DSC3, DSG1, DSG2, DSG3, DSP, DST, DTNB, DYNC2H1, DYNC2I1, DZIP1, EBF2, ECEL1, ECPAS, EEA1, EEIG1, EFCAB3, EFCAB6, EFHC1, ELOVL2, ENO3, ENOSF1, ENTHD1, EPB41L2, EPB41L3, EPB41L4A, EPRS1, ERICH4, ESR2, ESYT3, ETS1, FAM107A, FAM171A1, FAM184B, FAM187A, FAT1, FBXL2, FBXL20, FBXO10, FBXO24, FBXO39, FBXO47, FCER1A, FCHO1, FER1L6, FFAR2, FGR, FIBCD1, FILIP1, FKBP6, FLVCR2, FMR1NB, FNDC8, FOXN1, FOXO1, FRMD7, FSD2, FUT1, GALR1, GAS2, GEM, GEMIN4, GGACT, GIPR, GJB5, GJB7, GLOD4, GLRB, GMCL1, GMEB1, GOLGA2, GPAT4, GPR153, GPR157, GPR162, GPX7, GRAMD4, GRID1, GRID2, GRPR, GSTK1, GTF2F1, GTPBP3, GUCY2C, GUK1, H1-6, HAUS1, HAUS7, HCRTR1, HDDC2, HERC3, HHATL, HIPK4, HIVEP3, HMGN3, HOOK2, HSF2BP, HSF5, HSP90AA1, HSPA1L, HVCN1, IER2, IFI35, IFT122, IFT172, IFT54, IFT74, IL20, INHA, INTS7, IPO9, ISYNA1, ITPR3, IWS1, JADE1, JTB, KANK1, KCNA10, KCNA6, KCNG4, KCNJ3, KCTD8, KDM5A, KIAA2012, KIDINS220, KIF17, KIF18B, KIF23, KLHDC8A, KLHL10, KLHL30, KLK10, KNDC1, KRT31, KSR1, KSR2, LAPTM5, LARS2, LBX2, LDLR, LECT2, LHX6, LIMK1, LMBRD1, LMTK2, MANF, MAS1, MFF, MLIP, MROH1, MROH7, MRPS16, MSI2, MSN, MTHFD2L, MTOR, MYBPC2, MYCBPAP, MYH11, MYH3, MYH8, MYL11, MYO10, MYO15B, MYO1A, MYO1F, MYO3A, MYO5C, MYOF, MYOM2, MYOT, MYT1, NADSYN1, NALCN, NAV1, NBEAL2, NCOA6, NEDD9, NEK2, NFXL1, NIPAL2, NLRX1, NMS, NOC3L, NOP14, NOS1, NPHP4, NPS, NPY, NPY1R, NR4A1, NRAS, NRP2, ODAD1, ODAD4, ODF1, ODF2, OGFOD3, OR10V1, OSTN, OTOF, OTOG, OTOGL, P4HB, PADI1, PARVG, PASD1, PASK, PCDH20, PCNX3, PDE4D, PDE6C, PDGFRL, PENK, PER2, PER3, PGPEP1, PHKG2, PHYKPL, PIEZO1, PIGA, PIK3CD, PIP4K2B, PISD, PKP1, PLA2G4A, PLA2G6, PLAG1, PLAUR, PLCH1, PLD1, PLEK, PLEKHN1, PLPPR3, PMFBP1, PMM2, PNLIP, PODNL1, POLR2A, POU2F3, PPIL1, PPP1CA, PPP1R12B, PPP1R15B, PPP2R5C, PPP4R3C, PRDM13, PRDM14, PRDM16, PRMT5, PRMT8, PRR22, PRR7, PSKH1, PSMB2, PTCH1, PTCRA, PTGR3, PTPDC1, PXYLP1, PYGM, QPCT, RAB11FIP5, RAB17, RAB27A, RAB37, RAD50, RAI14, RASD2, RASGRP4, RASSF10, RB1CC1, RBBP4, RBFOX1, RBM33, RBM46, RCOR3, RFK, RGS16, RIBC1, RIPK4, RIPOR1, RMP24, RNASE4, RNF148, RNF223, RNF6, RNPEP, ROBO3, RPL26, RPL35A, RPLP1, RPN1, RPP25, RPS15A, RPS6KA2, RSAD1, RSPH1, RUSC1, RUVBL2, S100A4, S100G, SACK1B, SACS, SALL4, SAMD10, SBSN, SCGN, SCN10A, SCN4A, SEMA6C, SENP5, SEPTIN2, SEPTIN6, SERPIND1, SERTM1, SETD7, SFMBT1, SHISAL1, SIGMAR1, SLC12A2, SLC12A4, SLC25A25, SLC2A4, SLC30A5, SLC35F6, SLC39A11, SLC39A8, SLC5A5, SLC5A8, SMAP2, SPACA1, SPAG6, SPATA16, SPATA20, SPATA46, SPATA9, SPECC1, SPEG, SPICE1, SPINK5, SPMAP1, SPNS2, SPNS3, SPRTN, SPTB, SRPRB, SS18L2, SSB, SSC4D, SSH2, SSPN, STK11IP, STK32B, STK40, STOML1, STOX2, STRIP2, STX1B, STXBP5L, SUDS3, SUGCT, SUPT6H, SYNJ2, SYNPR, SYPL2, SYT17, SYT3, SYTL5, SZRD1, TACO1, TAF12, TAF3, TBCCD1, TCAF1, TDG, TDRD5, TDRD9, TDRKH, TEKT3, TEKT5, TENM4, TEP1, TERF1, TESMIN, TEX47, TFAP4, TFCP2L1, TGM1, TGM2, THBS2, TLX2, TMC1, TMC4, TMC5, TMEM151A, TMEM181, TMEM209, TMEM38B, TMEM89, TMPRSS13, TMPRSS15, TOB1, TOGARAM1, TOMM40, TOP2A, TOP3A, TOPAZ1, TOX2, TP53BP2, TP53RK, TPM2, TPPP2, TPT1, TRANK1, TRAPPC11, TRIM29, TRIM42, TRIM52, TRIM9, TRIOBP, TRIP11, TRMT61B, TRMU, TRPC6, TRPM3, TRPV3, TRPV4, TRRAP, TSC22D1, TSGA10, TSHZ1, TSKS, TSSK6, TTC23, TTI1, TUBA8, TUBAL3, TUBGCP3, TULP3, TXNDC8, TYRP1, U2AF1L4, UBE3C, UBFD1, UBQLN3, UNC13B, UNC79, USHBP1, USP1, USP33, USP5, VDAC3, VPS37C, VRTN, VSIG10L, VSIG8, VWA3A, VWA7, VWCE, WAS, WDR17, WDR82, WDR97, WNK1, YAP1, YTHDC2, YY2, ZBTB46, ZBTB7C, ZC3H11A, ZC3H11D, ZC3H4, ZDHHC11, ZDHHC14, ZDHHC23, ZFP36, ZNF384, ZNF398, ZNF407, ZNF423, ZNF438, ZNFX1, ZXDC

Column: 12915_2025_2495_MOESM1_ESM.xlsx-Table_S9-Table_S9_58_positively_selected_genes_PSGs_in_the_deep-diving_cetaceans
Genes (58): ABRA, ARHGAP22, ATRNL1, BCCIP, CCDC196, CCDC34, CD2, CD48, CENPT, CEP97, CISH, CLDN20, COL2A1, DDX20, DHRS7B, DSC2, DTX3L, EFCC1, EFNB2, F5, FADS1, FBXO11, GAD2, GLB1L, GPR108, HIVEP3, HPX, IL12A, KHNYN, KLHDC7A, LAMP2, MTERF2, NLRC5, NRAS, ONECUT1, PAK1IP1, PARP9, PLA2G7, PPP1CA, PWWP3B, RAB3GAP1, RASGRP2, RFESD, RPS6KA2, SAMD4B, SARM1, SHISA2, SIRT5, SNN, SNX4, SYNGR2, TCHP, TCN2, TMEM74B, TPM3, TUBAL3, VSTM2A, VWF

Column: 12915_2025_2495_MOESM1_ESM.xlsx-Table_S10-Table_S10_Positional_information_of_684_genes_associated_with_accelerated_conserved_noncoding_elements_CNEs_in_the_deep-diving_cetaceans
Genes (513): AATF, ABCC4, ACBD5, ACOT7, ACOXL, ACTN4, ACTR3C, ADAMTS18, ADAMTSL3, ADCK1, ADGRL1, ADTRP, AFF2, AFF3, AFG1L, AGA, AGAP1, AGAP3, AGK, AGPAT3, AGTR1, AIG1, AK8, AKAP3, ALKBH3, ALOX5AP, ANAPC5, ANK1, ANK3, ANKFN1, ANKRD44, ANO1, ANO2, APBB2, APCDD1L, APLP2, ARC, ARF3, ARHGAP15, ARHGAP23, ARHGAP35, ARHGAP6, ARHGEF26, ARID1B, ASIC2, ASS1, ASTN2, ATG7, ATP5F1E, ATP8A2, ATXN1, ATXN7L1, AUTS2, BACH2, BARHL1, BCAS3, BCKDHB, BHLHE40, BICD1, BLOC1S5, BMPR1B, BRAF, BTG4, C4orf54, C8B, C8orf74, CACNB1, CACNB2, CACNG4, CACNG6, CADM1, CADM2, CADPS, CALN1, CAMSAP2, CAMTA1, CAPN2, CCDC171, CCDC60, CCNK, CD83, CDH12, CDH13, CDH18, CDH22, CDH4, CDH8, CELF4, CENPU, CFAP77, CHCHD3, CHCHD6, CHD7, CHN2, CHST15, CHST8, CIBAR1, CLDN14, CLDN18, CLEC2L, CLIP1, CLIP4, CLMN, CLSTN2, CLSTN3, CLVS1, CNIH3, CNPY1, CNTN4, CNTN5, CNTN6, CNTNAP2, COL4A4, COX10, CPNE4, CPQ, CPVL, CPXM2, CREB3L2, CSMD1, CSTPP1, CTBP2, CTNNA2, CTNNA3, CTNNBL1, CTNND2, CUBN, CUX1, DACH1, DACH2, DCC, DCLK1, DCLK2, DDX31, DIS3L2, DLC1, DMD, DMRTC1B, DOCK1, DOCK11, DOK5, DOP1A, DPP10, DPP6, DRP2, DSCAM, DYNLL2, DYNLRB2, DYRK3, EBF3, EIF4E3, EPC1, EPHA4, ERBIN, ERC2, ESRRG, ETS1, EVL, EXOC3L2, EXOC4, EXT1, EYS, FAM117A, FAM149A, FAM53B, FARS2, FBLN1, FBXL7, FBXW8, FECH, FEZF2, FGD5, FGF13, FGF14, FHL1, FILIP1, FLNA, FLT3, FOXN3, FOXO1, FOXP1, FRMD7, FRMPD4, FSTL5, GABRA3, GDNF, GFRA1, GLI2, GLI3, GMDS, GNA13, GNAS, GPC3, GPC6, GPR26, GRIA3, GRID2, GRIK1, GRIN2B, GRM7, GRM8, GSE1, HAND2, HAUS7, HERC3, HEXA, HIP1R, HMGCLL1, HOXC8, HPGD, HS3ST3A1, HS3ST4, HS6ST2, HS6ST3, HSD17B12, HSPA8, HSPH1, IFTAP, IGFBP7, IGSF21, IKZF2, IRS2, IRX6, ITSN2, JHY, KAZN, KCNJ15, KCNT2, KDR, KHDRBS2, KHDRBS3, KIAA1217, KIF13B, KIF5C, KIRREL3, KLF12, KLHL29, KMT5B, KRT14, LAMA2, LARGE1, LHFPL5, LOC105370092, LRBA, LRP6, LRRC4C, LRRTM4, LYPLAL1, MAD1L1, MAF, MAML3, MARCHF1, MARCHF10, MBNL2, MBOAT1, MCPH1, MECOM, MED12L, MED27, MEGF11, MGMT, MID1, MITF, MLLT6, MME, MPPED2, MSH2, MSI2, MTFR1, MTHFD1L, MVB12B, MYBPC1, MYEOV, MYH9, MYLK4, MYO1D, NAALADL2, NALCN, NALF1, NAV1, NAV2, NCAM2, NCKAP5, NCOA2, NEBL, NELL2, NFATC1, NHS, NIPSNAP3A, NKAIN3, NMNAT3, NOL4L, NOX3, NPAS3, NPTX2, NR3C2, NR5A2, NRCAM, NRG1, NTF3, NTM, NTNG2, NXPE2, NYAP2, OBI1, ODAD2, OPCML, OPN1LW, OPN1MW, OPN1MW2, OTOGL, PAK5, PAN3, PARD3, PARD3B, PC, PCCA, PCDH10, PCDH11Y, PCDH17, PCK1, PDE10A, PDE1C, PDE7A, PDE9A, PDGFA, PDIA6, PDSS2, PEX5, PEX5L, PEX7, PHACTR1, PHB1, PHF21A, PIGP, PITPNC1, PITPNM2, PITPNM3, PIWIL1, PKNOX2, PLAC1, PLCL2, PLPPR5, PLXDC2, PLXNA4, PLXNC1, POLA1, POLR1C, POU4F2, POU6F2, PPP1R12A, PRDM5, PRKN, PRMT8, PSD3, PTCHD1, PTGES3L, PTPRC, PTPRD, PTPRG, PTPRN2, PTPRT, RAB22A, RAI1, RALGPS1, RANBP9, RAPGEF2, RARB, RBCK1, RBFOX1, RBPMS, RERE, RGS2, RGSL1, RIT2, ROBO2, ROR1, RORB, RRP15, RSU1, RTN1, RYR3, SAMD5, SARNP, SASH1, SCARA3, SCNN1B, SDK1, SDR42E1, SEPTIN9, SETBP1, SGCZ, SH3RF1, SHANK1, SHISA6, SIAH3, SIK2, SKAP1, SLC10A7, SLC14A2, SLC1A1, SLC1A3, SLC35H1, SLC44A1, SLC4A5, SLC6A11, SLC6A13, SLC7A1, SLC7A11, SLFN12, SMAP1, SMARCAD1, SMG6, SNCA, SND1, SNX29, SORCS1, SORCS2, SORCS3, SOX1, SOX2, SOX5, SPECC1, SPOCK3, SPON1, SRRM4, ST18, STAU2, STK33, STON2, STX8, SUGCT, SULF1, SUMF1, SUSD6, SYT1, TAF1B, TAF4B, TAFA1, TAFA5, TAS2R1, TASP1, TBC1D22A, TBXAS1, TCF4, TENM2, TENM3, TERT, TFCP2, TFDP2, THNSL1, TLR7, TLX3, TMEM132B, TMEM132C, TMEM132D, TMEM178B, TMPRSS6, TMTC1, TOM1L2, TOX, TPK1, TRHDE, TRIM55, TRIO, TSHZ1, TSHZ2, TSPAN18, TSPAN5, TTBK2, TTC1, TTC23, TTC34, TTLL11, UBAC2, UBASH3B, UBE2G2, UBIAD1, UNC5C, UNC5D, USH2A, USP2, VAT1L, VRK2, VSIG1, VTI1A, VWA3B, WASF3, WDR25, WT1, WWC1, WWOX, XKR4, XPO4, XPR1, YY1, ZC3H3, ZDHHC20, ZFAT, ZFHX3, ZFHX4, ZFP91, ZFPM2, ZFYVE28, ZHX2, ZIC5, ZNF281, ZNF407, ZNF462, ZNF503, ZNF521, ZNF704, ZNF831

Column: 12915_2025_2495_MOESM1_ESM.xlsx-Table_S13-Table_S13_1_329_differentially_expressed_genes_DEGs_in_pericytes_between_pygmy_sperm_whale_and_cattle
Genes (1270): A3GALT2, AASS, ABCC1, ABCC9, ABHD17B, ABHD2, ABHD5, ABL1, ABRA, ABTB2, ACBD3, ACBD6, ACSL1, ACSL3, ACSL6, ACSS3, ACTG1, ACTN2, ACTR3, ACYP2, ADAMTS17, ADAMTS20, ADK, ADPRHL1, AFF1, AFF4, AFG1L, AFG2A, AFG3L2, AGBL1, AGL, AGO3, AGPAT5, AHCTF1, AHCYL2, AHI1, AKAP13, AKAP8L, AKIRIN2, AKR1B1, ALDOA, ALPK2, AMBRA1, AMD1, AMY2B, ANK1, ANK3, ANKAR, ANKRD1, ANKRD10, ANKRD12, ANKRD17, ANKRD2, ANKRD33B, ANO10, ANO5, ANO6, ANXA11, ANXA2, AP3B1, AP4S1, APC, APOBEC2, APPBP2, ARF1, ARFGEF2, ARHGAP10, ARHGAP17, ARHGAP18, ARHGAP21, ARHGAP24, ARHGAP26, ARHGAP29, ARHGAP32, ARHGEF10, ARHGEF11, ARHGEF6, ARID5B, ARIH1, ARIH2, ARL15, ARL6IP5, ARNT, ARPP19, ART1, ASAP1, ASB18, ASDURF, ASNSD1, ATCAY, ATE1, ATF3, ATF6, ATF7IP, ATOSA, ATP11B, ATP13A3, ATP1A1, ATP1A4, ATP2A1, ATP2B1, ATP2C1, ATP5F1A, ATP5IF1, ATXN1, ATXN10, ATXN7, AVEN, BABAM2, BACH1, BAG2, BAG3, BAZ1A, BCAS3, BCL2, BCL2L1, BCL2L11, BCL2L13, BCLAF1, BDNF, BEST3, BICC1, BIN1, BIRC6, BLMH, BLTP3B, BMAL1, BMP2K, BMPR1B, BMPR2, BPGM, BRD10, BTBD7, BTBD9, BTRC, BZW2, C21orf91, C2orf76, C3orf38, CAB39, CACNA2D3, CACNB2, CADM1, CALM1, CALU, CAPN2, CAPN3, CASP10, CASQ1, CAST, CAT, CCDC112, CCDC30, CCDC50, CCDC6, CCDC88C, CCN1, CCNG1, CCNL1, CCNT2, CCNY, CCPG1, CCSER1, CCSER2, CCT3, CCT6A, CD36, CDC27, CDC37L1, CDC42BPA, CDC42EP3, CDH11, CDH16, CDK14, CDKAL1, CEBPG, CELF2, CEMIP2, CEP104, CEP350, CEP83, CERS6, CFL2, CHD1, CHD2, CHKA, CHMP4B, CHORDC1, CHRNA1, CIPC, CLASP2, CLCC1, CLIC5, CLIP1, CLK1, CLOCK, CLTC, CLU, CLYBL, CNOT1, CNOT2, COL13A1, COL1A1, COL1A2, COL3A1, COL8A2, COP1, COQ7, COQ8A, CORO1C, COX6C, COXFA4, CPEB3, CPEB4, CPQ, CREBBP, CRIM1, CRKL, CROT, CRPPA, CSNK1A1, CSRNP1, CTNNA3, CTSC, CTSD, CUEDC1, CUL1, CUL3, CUTC, CUX1, CWF19L2, CYLD, CYP2R1, CYRIB, CYSTM1, CYTH1, DAG1, DBN1, DCAF1, DCBLD2, DCLRE1C, DCN, DCUN1D1, DCUN1D2, DDAH1, DDC, DDX1, DDX10, DDX3X, DHX15, DHX36, DHX9, DIAPH1, DIAPH2, DIAPH3, DIP2B, DIP2C, DISP1, DLC1, DLD, DLG2, DLG5, DLGAP4, DMPK, DNAAF9, DNAH3, DNAJA1, DNAJA4, DNAJB4, DNAJB5, DNAJB6, DNAJB9, DNAJC13, DNAJC21, DNAJC3, DOCK1, DOCK3, DOCK4, DOCK9, DPF3, DPY19L3, DPYD, DRC8, DST, DUSP16, DUSP4, DYNC1I1, DYRK2, E2F6, EAPP, EBF1, ECE1, ECHDC1, ECPAS, EEA1, EEF1A2, EEF1G, EEF2, EFHD1, EIF1, EIF1AX, EIF2AK3, EIF3E, EIF3H, EIF3J, EIF4A2, EIF4E, EIF4EBP2, EIF4ENIF1, EIF4G3, EIF5, ELF1, ELF2, ELL2, ELP2, EMC10, ENAH, ENDOD1, ENTREP1, EPB41L4A, EPB41L5, EPG5, EPM2A, EPS8, ERAP1, ERBB4, ERBIN, ERC1, ERRFI1, ESR1, ESYT2, ETNK1, ETS1, EVI5, EXOC4, EXT2, EYA1, FAM193A, FAM228B, FAM91A1, FANCI, FAR1, FAT1, FBN1, FBXL17, FBXL20, FBXO11, FBXO30, FBXO34, FBXO40, FBXW11, FBXW8, FERMT2, FGF1, FGGY, FHIP1A, FHOD1, FILIP1L, FKBP15, FLNC, FMNL2, FMO4, FNBP4, FNDC3A, FNDC3B, FNIP2, FOCAD, FOXJ3, FOXK2, FOXN3, FOXO1, FOXO3, FRAS1, FRMD6, FRY, FSD2, FUBP1, FXR1, FYTTD1, G3BP1, GAB2, GABPB1, GADD45A, GADD45G, GADL1, GALC, GALNT1, GALNT2, GAREM1, GCH1, GHITM, GHR, GIPC2, GJA1, GKAP1, GLRX3, GNA12, GNAQ, GOLGA4, GPAM, GPAT3, GPATCH2L, GPATCH8, GPBP1, GPBP1L1, GPCPD1, GPHN, GPSM2, GRAMD2B, GREB1L, GRIK2, GSDME, GSK3B, GSN, GTF2B, GTF2F2, GYG1, GYG2, H2AJ, H3-3A, HACE1, HADHB, HAPSTR1, HAUS6, HBEGF, HBP1, HDAC8, HDAC9, HECTD2, HERC2, HERC4, HERPUD1, HERPUD2, HHAT, HHATL, HIBADH, HIPK2, HIPK3, HIVEP2, HIVEP3, HK2, HMBOX1, HMOX1, HMOX2, HNRNPA2B1, HNRNPC, HNRNPDL, HNRNPK, HNRNPU, HOGA1, HOMER1, HOMER2, HSD17B12, HSF2, HSP90AA1, HSP90AB1, HSPA4, HSPA5, HSPA8, HSPA9, HSPB1, HSPB3, HSPB8, HSPBAP1, HSPD1, HSPH1, HUS1, IARS1, IBTK, ID2, ID4, IDE, IDH1, IDH2, IER5, IFRD1, IFT25, IGF1R, IGFN1, IKZF2, IL33R, IMMP2L, INPP4B, INSR, INTS6, INTS7, IP6K3, IPMK, IPO5, IPO9, IQCB1, IQGAP1, ITCH, ITFG1, ITGA5, ITGB1, ITGB6, ITIH4, ITPR2, ITPRID2, ITSN2, IWS1, JAK1, JAK2, JARID2, JMY, KALRN, KAT2B, KAT6A, KAT6B, KCMF1, KCNMA1, KCNN3, KCNQ3, KCNQ5, KDM6A, KDSR, KIAA1217, KIDINS220, KIF13A, KIF13B, KIF16B, KIF1B, KIF21A, KIFAP3, KLF12, KLF5, KLF6, KLF9, KLHL21, KLHL24, KLHL30, KLHL40, KLHL41, KLHL7, KMT2C, KMT2E, KPNA1, KPNA3, KPNA4, KSR1, KTN1, LAMC1, LANCL2, LARGE1, LARP4B, LARS1, LCLAT1, LCOR, LDB3, LEMD3, LHFPL2, LIFR, LIMD1, LIMS1, LMCD1, LMOD2, LMOD3, LNPEP, LPGAT1, LPP, LRP11, LRPPRC, LRRC2, LRRC58, LRRC8B, LRRFIP1, LRRFIP2, LRRTM3, LSM14A, LTF, LTV1, LUC7L, LY96, MACO1, MACROD1, MAFF, MAGI1, MAP10, MAP2K1, MAP2K3, MAP2K6, MAP4K3, MAP4K5, MAPK1, MAPK6, MAPK8, MAPKAPK2, MAPRE3, MAPT, MARCHF6, MARCHF7, MARK3, MAST2, MAST4, MAT2A, MB, MBOAT2, MCL1, MDN1, MED13, MED13L, MED15, MED28, MEF2A, MEF2C, MEGF9, MEMO1, MET, METTL23, METTL25, MFF, MFHAS1, MGAT4A, MGAT5, MGLL, MICAL2, MICAL3, MICU1, MINPP1, MKLN1, MLLT10, MON2, MORF4L1, MORF4L2, MPLKIP, MRPL15, MRPS30, MRPS6, MRTFA, MRTFB, MSANTD4, MSRB1, MTMR9, MTPN, MTREX, MUSK, MXD1, MYBPC1, MYCBP2, MYH1, MYH10, MYH2, MYH7, MYH7B, MYL1, MYL11, MYL12A, MYL12B, MYL3, MYL6, MYL6B, MYLIP, MYO18B, MYOM1, MYOM3, MYOZ1, MYOZ2, MYZAP, N4BP2L1, NAA15, NAA16, NAA20, NAA25, NAA50, NAALADL2, NAMPT, NAP1L1, NBAS, NCBP1, NCBP3, NCK1, NCKAP5, NCOA1, NCOA2, NCOA3, NCOA6, NCOR1, NDFIP1, NDRG3, NEB, NEDD4L, NEK1, NEK4, NEU3, NEURL1, NEXN, NF1, NFAT5, NFATC2, NFIB, NFIL3, NGLY1, NHLRC2, NIN, NIPBL, NOCT, NOVA1, NPM1, NPNT, NR2C2, NR3C1, NR3C2, NRP1, NSD1, NT5C2, NT5C3A, NT5C3B, NT5DC3, NTF3, NUDT4, NUDT9, NUP153, NUP58, NUP98, NXN, OBSCN, OCA2, OPA1, OPHN1, OPTN, ORC4, OSBPL11, OSBPL1A, OSBPL9, OTUD6B, OXR1, P2RX6, P4HA2, PABPC4, PABPN1, PALMD, PALS1, PALS2, PAM, PANK3, PAPOLA, PARD3, PARM1, PARVA, PARVB, PATJ, PATL1, PBX1, PC, PCBD1, PCCA, PCDH7, PCF11, PCGF5, PCMT1, PCNX1, PCNX2, PCSK5, PCSK6, PDCD6IP, PDE4D, PDE4DIP, PDE7A, PDE7B, PDE8B, PDGFC, PDIA6, PDK1, PDK4, PDLIM1, PDRG1, PDSS2, PDXDC1, PEAK1, PEBP4, PFKFB1, PFKFB2, PHEX, PHF20, PHF21A, PHKB, PHTF2, PIAS2, PIK3CA, PIK3CB, PIP4K2A, PIP5K1A, PJA2, PKD2L2, PKIA, PLAAT1, PLAAT3, PLAGL1, PLCL1, PLEC, PLEKHM3, PLIN2, PLPP1, PLXDC2, PLXNA2, POLR3E, PON2, POPDC1, POR, PORCN, POU2F1, PPA2, PPARD, PPFIBP1, PPM1B, PPME1, PPP1R12A, PPP1R14C, PPP1R15B, PPP1R1A, PPP1R21, PPP1R9A, PPP2CB, PPP2R2A, PPP2R3B, PPP2R5A, PPP2R5E, PPP3CC, PPP4R2, PPP4R3A, PPP4R3B, PPP6R3, PRDM2, PRDX1, PREP, PREPL, PRIMPOL, PRKACB, PRKCA, PRKN, PRMT3, PROSER2, PRP4K, PRPF39, PRRG1, PRRX1, PRUNE2, PSD3, PSMC4, PSMD1, PSMF1, PSPC1, PSTPIP2, PTBP2, PTDSS1, PTGES3, PTGIS, PTK2, PTP4A1, PTPN1, PTPN4, PTPRK, PTPRM, PTPRQ, PTRH2, PUM1, PUM2, QTMAN, RAB10, RAB14, RAB1A, RAB21, RAB2A, RAB3GAP1, RAB3IP, RABEP1, RABGEF1, RAD21, RAD23B, RAD51B, RAF1, RAI14, RALA, RAP1A, RAP1B, RAPGEF4, RASAL2, RASSF8, RB1CC1, RBM10, RBM12, RBM14, RBM20, RBM27, RBM33, RBM39, RBMS1, RBMX, RCAN1, RCAN2, RDH10, RDX, REEP3, REEP5, RELL1, RERE, RESF1, RFWD3, RFX7, RGCC, RGS2, RHEB, RHOB, RHOBTB1, RHOBTB3, RIC8B, RICTOR, RIF1, RIPOR3, RNF121, RNF13, RNF130, RNF145, RNF146, RNF169, RNF19A, RNF24, RNPC3, ROCK1, ROCK2, RORA, ROS1, RPL10, RPL13, RPL13A, RPL15, RPL17, RPL19, RPL27A, RPL35, RPL37A, RPL38, RPL39, RPL9, RPLP0, RPRD1B, RPS11, RPS12, RPS13, RPS15, RPS16, RPS2, RPS26, RPS27A, RPS29, RPS3A, RPS6KA3, RPS6KB1, RPS7, RPSA, RRAD, RRAS2, RSF1, RSPO3, RSRC2, RTN4, RTP3, RUNX1, RYBP, RYK, RYR1, RYR3, SACS, SAMD4A, SAMD8, SBF2, SCAF11, SCAF4, SCAMP1, SCARB2, SCEL, SCFD2, SDC4, SDR16C5, SEC13, SELENOW, SENP7, SEPSECS, SEPTIN2, SERBP1, SERINC1, SERPINI1, SERTAD2, SETBP1, SETD2, SETD9, SFPQ, SGCD, SGCG, SGMS1, SGPL1, SGSM3, SH3BGR, SH3BP5, SHCBP1L, SIK3, SLAIN2, SLC10A1, SLC10A7, SLC12A2, SLC12A8, SLC16A10, SLC25A12, SLC25A21, SLC25A26, SLC25A36, SLC26A7, SLC27A1, SLC2A13, SLC35B4, SLC35D4, SLC35F5, SLC38A2, SLC39A10, SLC49A4, SLC4A4, SLC4A7, SLC9B2, SLCO3A1, SLCO5A1, SLTM, SMAD3, SMARCA4, SMC5, SMG1, SMG7, SMIM10L3, SMURF1, SMURF2, SMYD3, SNRK, SNX3, SNX30, SNX9, SOCS5, SOD2, SORBS3, SOS1, SOX6, SPARC, SPATA4, SPATS2L, SPCS3, SPECC1, SPIDR, SPIRE1, SPON1, SPPL3, SPSB4, SRFBP1, SRP54, SRPK1, SRPK2, SRSF3, SRSF4, SRSF5, SSBP3, SSH1, SSH2, SSR3, ST3GAL3, ST3GAL6, STAG1, STAU2, STIM2, STON2, STRIP2, STRN3, STT3B, STX17, STXBP5, SUGCT, SUPT20H, SWT1, SYBU, SYN3, SYNCRIP, SYNE1, SYNM, SYNPO, SYPL2, SYT16, TAB2, TACC2, TAF1, TAF4B, TANGO6, TAOK3, TARS3, TBC1D14, TBC1D23, TBC1D31, TBC1D5, TBCA, TCAP, TCEA1, TCERG1, TCF12, TCF20, TCTN1, TDRD3, TEAD1, TENT5A, TERF1, TEX10, TEX14, TFG, TGFBR3, TGIF1, THADA, THRB, TIPARP, TLE1, TLE4, TLN2, TM4SF19, TM6SF1, TM9SF3, TMBIM4, TMCC1, TMEM107, TMEM117, TMEM131L, TMEM38A, TMEM65, TMOD1, TMTC2, TNIK, TNNC2, TNNI1, TNNI2, TNNT3, TNPO1, TNPO3, TNRC6A, TNRC6B, TOP1, TOX, TP63, TPI1, TPM2, TPMT, TRAF3IP2, TRAF6, TRAPPC10, TRDN, TRIB1, TRIM24, TRIM33, TRIM55, TRIM63, TRIM67, TRIM7, TRIO, TRIP11, TRIP12, TRMT10B, TRMT61B, TRRAP, TSC22D2, TSG101, TTC28, TTC3, TTC39C, TTC4, TTLL11, TTN, TUBB4B, TWF2, TXLNB, TXNRD1, UACA, UBAC2, UBAP1, UBE2B, UBE2D1, UBE2D2, UBE2D3, UBE2E2, UBE2G1, UBE2H, UBE4B, UBL3, UBR1, UBR2, UBR3, UBR5, UBTD1, UBXN4, UCHL3, UCK2, UGCG, UNC45B, UNC5B, URB1, URI1, USP10, USP13, USP15, USP18, USP24, USP28, USP31, USP34, USP47, USP53, VAPA, VEGFD, VIM, VIRMA, VMA21, VMP1, VOPP1, VPS13B, VWA8, WAC, WAPL, WDR20, WDR26, WDR33, WDR37, WDR43, WDR44, WDR70, WLS, WSB2, WTAP, WWC3, WWOX, XDH, XIRP1, XIRP2, XPO6, XRCC5, YBX3, YEATS2, YOD1, YPEL2, YTHDF3, YWHAE, YWHAG, ZBED5, ZC2HC1B, ZCCHC7, ZCCHC9, ZDHHC2, ZEB1, ZFAT, ZFHX4, ZFX, ZHX3, ZMIZ1, ZMYND8, ZNF106, ZNF207, ZNF236, ZNF326, ZNF385D, ZNF407, ZNF532, ZNF592, ZNF609, ZNF654, ZNF704, ZNF774, ZNF800, ZRANB1, ZSWIM6, ZZEF1

Column: 12915_2025_2495_MOESM1_ESM.xlsx-Table_S14-Table_S14_1_097_differentially_expressed_genes_DEGs_in_myoblasts_between_pygmy_sperm_whale_and_cattle
Genes (1045): ABCC4, ABCG1, ABHD17B, ABHD2, ABHD5, ABL1, ABLIM2, ABRA, ABTB2, ACACB, ACADL, ACBD6, ACSS2, ACSS3, ACTG1, ACTN2, ACTN3, ACTR3, ADAMTS17, ADAMTS20, ADCY9, ADIPOR2, ADK, ADPRHL1, AFF1, AFF4, AFG2A, AFG3L2, AFTPH, AGBL1, AGL, AHCTF1, AKAP13, AKAP8L, AKAP9, ALDOA, ALPK2, ALPK3, AMBRA1, AMD1, AMY2B, ANK3, ANKAR, ANKRD1, ANKRD10, ANKRD12, ANKRD33B, ANO5, ANO6, ANXA11, AOPEP, APLF, APOBEC2, ARHGAP10, ARHGAP17, ARHGAP24, ARHGAP32, ARHGEF10, ARHGEF11, ARID5B, ARIH1, ARIH2, ARL15, ARL6IP5, ARMC12, ARPP19, ART1, ASB14, ASB18, ASXL1, ATE1, ATF3, ATF6, ATF7IP, ATL2, ATOSA, ATP11B, ATP1A1, ATP1B1, ATP2A1, ATP2C1, ATP5IF1, ATP9B, ATXN1, ATXN10, ATXN7, AUH, AVEN, AVIL, BABAM2, BACH1, BACH2, BAG2, BAG3, BAZ1A, BCAS2, BCAS3, BCKDHB, BCL2, BCL2L1, BCL2L11, BCL2L13, BCLAF1, BDNF, BEST3, BHLHE41, BIN1, BIRC6, BLTP3B, BMAL1, BMPR1B, BNIP3L, BPGM, BRD10, BTBD9, BZW2, C2CD2, CAB39, CACNA2D1, CACNA2D3, CADM1, CAMK2A, CAP2, CAPN3, CASP10, CASQ1, CAST, CBFA2T2, CCDC30, CCDC6, CCDC66, CCNH, CCNL1, CCNT2, CCNY, CCSER1, CDH16, CDKAL1, CEBPG, CECR2, CELF2, CEP104, CEP290, CEP295, CEP350, CERT1, CFL2, CHD2, CIPC, CKM, CLCN3, CLCN5, CLIP1, CLOCK, CLTC, CLU, COL1A1, COL1A2, COL3A1, CORO1C, COX6C, CPEB3, CPEB4, CREBBP, CRKL, CROT, CRPPA, CSNK1A1, CSRP3, CTBP2, CTNNA3, CTSC, CUL1, CUL3, CUX1, CWF19L2, CYLD, CYSTM1, CYTH1, DAG1, DAGLB, DAPK2, DAW1, DBN1, DCAF1, DCBLD2, DCN, DCUN1D1, DCUN1D2, DDAH1, DDC, DDX10, DDX3X, DDX5, DEPTOR, DESI2, DHX15, DHX36, DIAPH1, DIAPH2, DIP2B, DIP2C, DLD, DLG2, DLG5, DMXL1, DNAAF10, DNAH3, DNAJA1, DNAJB5, DNAJB6, DNAJB9, DNAJC11, DNAJC13, DNAJC25, DNAJC3, DOCK1, DPY19L3, DPYD, DST, DYNC1I1, DYSF, E2F6, EAPP, EBF1, ECE1, ECPAS, EDEM1, EDEM3, EEA1, EEF2, EEF2K, EEPD1, EGFR, EGLN1, EIF1, EIF2AK3, EIF3E, EIF3H, EIF3J, EIF4A2, EIF4E, EIF4E3, EIF4EBP2, EIF4G3, EIF4H, EIF5, ELL2, ELMO1, EML1, ENAH, ENTPD4, ENTREP1, EPB41L2, EPB41L5, EPC1, EPG5, EPM2A, EPS8, ERAP1, ERBB4, ERBIN, ERC1, ERO1B, ERRFI1, ESCO1, ESR1, ESYT2, ETFDH, ETNK1, ETS2, EVI5, EXOC4, EXT2, EYA1, FAF1, FAM120A, FAM13B, FAM185A, FAM193A, FAM204A, FANCI, FAXDC2, FBN1, FBP2, FBXL20, FBXO25, FBXO30, FBXO34, FBXO38, FBXO40, FBXW11, FERMT2, FGGY, FHIP1A, FHL1, FHOD3, FILIP1L, FLNC, FMNL2, FNBP4, FNDC3A, FNDC3B, FNIP2, FOXJ3, FOXK2, FOXN3, FOXO1, FOXO3, FOXP2, FRAS1, FRY, G3BP1, GAB1, GABARAPL1, GADD45A, GADD45G, GADL1, GALC, GALNT2, GARIN5A, GARRE1, GATAD2B, GBE1, GBF1, GHR, GKAP1, GLCE, GLRB, GNA12, GNAQ, GOLGA4, GOLGB1, GOT2, GPBP1L1, GPCPD1, GPD2, GPHN, GSK3B, GSN, GSR, GTF2B, GYG1, H3-3A, HADHB, HAPSTR1, HAUS6, HBP1, HDAC8, HDAC9, HECTD2, HERC2, HERC4, HERPUD1, HERPUD2, HIPK2, HIPK3, HIVEP2, HMOX2, HNRNPA2B1, HNRNPC, HNRNPDL, HNRNPK, HNRNPU, HOMER1, HS3ST5, HSD17B12, HSDL2, HSF2, HSP90AA1, HSP90AB1, HSPA4, HSPA5, HSPA8, HSPB1, HSPB3, HSPB8, HSPBAP1, HSPH1, HUNK, HUS1, HUWE1, IARS1, IBTK, ID2, IER5, IFRD1, IGF1R, IGFN1, IKZF2, IL33R, IL6ST, IMMP2L, INPP4B, INSR, IP6K3, IPO11, IPO5, IPO9, IQCB1, IQGAP1, IRF2, ITCH, ITFG1, ITGB6, ITIH4, ITPR2, IVNS1ABP, JAK1, JMY, JPH1, KAT2B, KAT6A, KAT6B, KCNMA1, KCNN3, KCNQ5, KCTD20, KDM3A, KDM5A, KDM6A, KHDRBS3, KIAA1217, KIAA1671, KIDINS220, KIF13B, KIF1B, KLF12, KLF9, KLHL21, KLHL24, KLHL29, KLHL30, KLHL40, KLHL41, KMT2C, KPNA1, KPNA3, KPNA4, KTN1, LAMC1, LANCL2, LARGE1, LARP1, LARP4B, LARS1, LCLAT1, LCOR, LDB3, LEMD3, LIMCH1, LIMD1, LIMS1, LIN52, LIPE, LMAN1, LMCD1, LMOD2, LMOD3, LNPEP, LPP, LRP11, LRPPRC, LRRC58, LRRFIP1, LRRTM3, LSP1, LUC7L, MACO1, MACROD1, MAGI1, MAML2, MAP10, MAP2K3, MAP2K4, MAP2K6, MAP4, MAP4K5, MAPK1, MAPK6, MAPK8, MAPKAPK2, MAPRE2, MAPRE3, MAPT, MARCHF3, MARCHF6, MARCHF7, MARK3, MAT2A, MATR3, MB, MBNL2, MCL1, MDN1, ME1, MEF2A, MEF2C, MEMO1, METTL23, MFF, MFHAS1, MGAT4A, MGAT5, MICAL2, MICAL3, MICU1, MKLN1, MLLT10, MNAT1, MON2, MORF4L1, MORF4L2, MRPS6, MSI2, MSRA, MSRB1, MTPN, MTR, MTREX, MTSS1, MUSK, MYBPC1, MYBPC2, MYCBP2, MYH1, MYH2, MYH7, MYL1, MYL11, MYL6B, MYLIP, MYLK2, MYO18B, MYOM1, MYOM3, MYOZ1, N4BP2L1, NAA20, NAA50, NAAA, NAALADL2, NAMPT, NBAS, NCKAP1, NCOA1, NCOA6, NCOR1, NDFIP1, NEB, NEK4, NEO1, NEU3, NEURL1, NF1, NFAT5, NFATC2, NFE2L1, NFIL3, NLRC5, NNT, NOCT, NOVA1, NPM1, NPNT, NR3C2, NRP1, NT5C3B, NT5DC3, NUDT4, NUDT9, NUP153, NUP58, NXN, OBI1, OBSCN, OGT, OPA1, OPHN1, OPTN, ORC4, OSBPL1A, OSBPL6, OTUD6B, P4HA2, PABPC1, PABPC4, PABPN1, PACS1, PALLD, PAM, PARM1, PATJ, PCBD1, PCBP2, PCCA, PCDH7, PCF11, PCGF5, PCMT1, PCMTD1, PCNX1, PCNX2, PDE4D, PDE7A, PDE7B, PDE8A, PDE8B, PDGFC, PDIA6, PDK1, PDK4, PDLIM1, PDRG1, PDSS2, PEBP4, PEX1, PFKFB2, PFKFB4, PGM1, PHF14, PHF20, PHF21A, PHYH, PIAS2, PIGH, PIK3CA, PIK3CB, PIR, PJA2, PKD2L2, PKIA, PKM, PLAAT1, PLAAT3, PLCL1, PLEKHM3, PLIN2, PLPP1, PLXDC2, PM20D2, PNPLA8, PNRC1, PON2, POPDC2, POR, PORCN, PPA2, PPEF2, PPFIBP1, PPM1B, PPP1R14C, PPP1R1A, PPP1R2, PPP1R3A, PPP1R9A, PPP2R2A, PPP2R2D, PPP2R3B, PPP2R5E, PPP3CC, PPP4R3B, PPP6R3, PRDM2, PRDX1, PRKCA, PRKN, PRMT3, PRP4K, PRPF39, PRUNE2, PSD3, PSEN1, PSMB2, PSMC4, PSMD1, PSMD11, PSMD14, PSME4, PSMF1, PSPC1, PTBP2, PTGES3, PTK2, PTP4A1, PTP4A2, PTPN1, PTPN21, PTPN3, PTPN4, PTPRM, PUM2, RAB10, RAB1A, RAB21, RAB2A, RAB3GAP1, RAB3GAP2, RABEP1, RABGEF1, RAD23B, RAD51B, RAF1, RAP1A, RAPGEF4, RASAL2, RB1, RB1CC1, RBM10, RBM12, RBM14, RBM20, RBM25, RBM27, RBM33, RBM38, RBM39, RBM6, RBMX, RCAN1, RCAN2, RDX, REEP3, RELCH, RESF1, REV1, RGS2, RHEB, RHOBTB1, RICTOR, RIF1, RNF111, RNF130, RNF141, RNF144B, RNF145, RNF146, RNF169, RNF19A, RNPC3, ROCK2, RORA, RPL10, RPL13A, RPL15, RPL22, RPL37A, RPL38, RPL39, RPLP0, RPLP1, RPRD1B, RPS11, RPS12, RPS15, RPS16, RPS2, RPS26, RPS29, RPS6KB1, RPS7, RRAD, RRAGD, RRAS2, RSPO2, RTP3, RYBP, RYK, RYR1, SACS, SAMD4A, SAMD8, SAR1B, SAT1, SCAF11, SCAF4, SCAMP1, SCRN3, SDC4, SDR16C5, SEC13, SEC24A, SEL1L, SEMA3C, SENP7, SEPTIN2, SERBP1, SERINC1, SETD2, SETD7, SFMBT1, SFPQ, SGCD, SGCG, SGMS1, SGPL1, SH3BGR, SH3BP5, SHCBP1L, SHISA5, SIMC1, SLC10A1, SLC10A7, SLC16A10, SLC16A9, SLC20A2, SLC25A12, SLC25A21, SLC25A26, SLC25A4, SLC26A7, SLC30A9, SLC35D4, SLC35F5, SLC38A2, SLC38A4, SLC49A4, SLC4A7, SLC7A2, SLC7A6, SLC7A8, SLC9B1, SLC9B2, SLTM, SMAD3, SMC5, SMG1, SMPDL3A, SMPX, SMTNL2, SMURF2, SMYD3, SNTB1, SNX19, SNX24, SORBS3, SOS2, SOX6, SPAG9, SPARC, SPATA4, SPATS2L, SPCS3, SPECC1, SPEN, SPIDR, SPIRE1, SPON1, SPPL3, SPSB4, SPTBN1, SRSF1, SRSF11, SRSF3, SRSF4, SRSF5, SSH2, SSR3, ST3GAL3, ST3GAL6, ST7, STAG1, STAM, STAT3, STAU2, STIM1, STK4, STRIP2, STT3B, STXBP5, STYXL2, SUGCT, SWT1, SYBU, SYNCRIP, SYNM, SYNPO2, SYPL2, TACC2, TAF1, TANGO6, TAOK3, TARS3, TAX1BP1, TBC1D15, TBC1D23, TBC1D5, TBC1D8, TBCA, TCAP, TCERG1, TCF12, TCF7L2, TCN1, TDRD3, TECRL, TEKT1, TENT5A, TEX10, TEX14, TEX2, TFEB, TFG, TGFBR3, THADA, THRB, TIGAR, TJP1, TLE1, TLK1, TLN2, TM9SF3, TMEM107, TMEM117, TMEM41B, TMOD1, TMTC3, TNNI1, TNNT3, TNRC6A, TNRC6B, TOMM20, TOMM7, TOP1, TOX, TP63, TPM1, TPM2, TPP2, TRAPPC10, TRAPPC9, TRDN, TRIM24, TRIM33, TRIM63, TRIO, TRIP11, TRIP12, TRMT10B, TRPM7, TRRAP, TSC22D2, TSG101, TTC28, TTC3, TTC39C, TTLL11, TTLL7, TTN, TULP4, TXNIP, TXNRD1, UBAC2, UBE2D1, UBE2D2, UBE2D3, UBE2E2, UBE2G1, UBE2H, UBE2O, UBE2Q2, UBFD1, UBL3, UBQLN1, UBR1, UBR2, UBR3, UBR5, UBXN4, UCHL3, UCP3, UGGT1, UHRF2, ULK2, UNC45B, URI1, USP13, USP18, USP24, USP28, USP34, USP4, USP47, USP53, VAPA, VAPB, VEGFC, VEGFD, VEZF1, VEZT, VIM, VMA21, VMP1, VPS13B, VPS26A, VPS26C, VWA8, WAC, WAPL, WASHC3, WDR17, WDR20, WDR26, WDR43, WDR70, WIPF3, WNK1, WSB2, WWOX, WWP1, XIRP1, XIRP2, XPO6, XRCC5, YBX3, YPEL2, YTHDC1, YTHDF3, ZBTB10, ZBTB7C, ZC2HC1B, ZCCHC7, ZCCHC9, ZDHHC17, ZDHHC2, ZEB1, ZFHX4, ZFX, ZFYVE1, ZFYVE9, ZMYND8, ZNF207, ZNF280D, ZNF292, ZNF326, ZNF407, ZNF532, ZNF592, ZNF654, ZNF704, ZNF774, ZNF800, ZNRF1, ZRANB1, ZSWIM6
